Gene lists read by software from the paper's tables and supplementary files (Rummagene). Names were converted to human gene symbols, whatever the organism studied; row order is not kept.

Genes (19): RPS21, RPS24, RPS27, RPS5, HTR1E, RPS18, RPS20, RPS23, RPS28, RPS25, RPS17, RPS15, RPS19, RPS16, RPS26, FAU, RPS29, PSMD1, RPS13
Column: 13012_2022_1252_MOESM2_ESM.docx-3-
Caption: An extensive search strategy, informed by previous reviews of implementation measures [18, **2**]  Additional file 2: Additional data extraction and results

Paper: PMC9746194
